Paper: PMC4782020
Gene lists read by software from the paper's tables and supplementary files (Rummagene). Names were converted to human gene symbols, whatever the organism studied; row order is not kept.

Column: main.nxml--Official_Symbol
Caption: SYBR Green Supermix (Bio-Rad) with primers. Gene names and primer sequences are indicated in **Table 1**  List of genes analyzed by real time RT-PCR. Genes are presented with official gene symbols, corresponding full name and other used name. Forward and reverse primer sequences used to perform the analyses are indicatedACTBGAPDHPOU5F1SOX2NANOGRUNX2SOX9PPARGFABP4MYC
Genes (10): ACTB, FABP4, GAPDH, MYC, NANOG, POU5F1, PPARG, RUNX2, SOX2, SOX9
